Source: Rummagene, which extracts columns of genes from supplementary tables. Genes are given as human symbols even where the study used another organism, and not in the table's order.

Genes (2393): A1BG, A2M, A2ML1, AADACL3, AAK1, AASS, ABAT, ABCA3, ABCA5, ABCA7, ABCB1, ABCC10, ABCC12, ABCC2, ABCC6, ABCC9, ABCD1, ABCD2, ABCG2, ABHD12B, ABHD15, ABI3, ABI3BP, ABLIM3, ABRACL, ACADL, ACAN, ACCS, ACE, ACP2, ACRBP, ACSBG1, ACSL5, ACSL6, ACTA1, ACTC1, ACTL6B, ACVR1B, ACVRL1, ADAM11, ADAM12, ADAM19, ADAM28, ADAM9, ADAMTS13, ADAMTS17, ADAMTS4, ADAMTS5, ADAMTS8, ADAMTS9, ADAMTSL2, ADAMTSL3, ADAMTSL4, ADAP2, ADARB1, ADARB2, ADCY2, ADCY6, ADCY7, ADCY8, ADHFE1, ADPRHL1, ADRA1B, ADRA2A, ADSL, ADTRP, AFAP1L2, AFP, AGAP2, AGAP3, AGFG2, AGO4, AGPAT3, AGR2, AGRN, AGT, AGTR1, AHCY, AHNAK, AHNAK2, AHSG, AJAP1, AK5, AK7, AKAP13, AKAP14, AKAP6, AKAP7, AKR1C1, AKR1C2, AKR7A3, ALDH1A1, ALDH1A2, ALDH3B1, ALDH5A1, ALK, ALKAL2, ALPK1, ALPK3, ALPP, ALX3, AMD1, AMER2, AMH, AMHR2, AMOT, AMOTL1, AMPH, ANGPT1, ANGPT4, ANGPTL2, ANGPTL4, ANGPTL7, ANKRD1, ANKRD13B, ANKRD18A, ANKRD18B, ANKRD29, ANKRD31, ANKRD34A, ANKRD37, ANKRD44, ANKRD53, ANO1, ANO3, ANO9, ANPEP, ANTXR2, ANXA2R, AOC1, AOC3, AP1S2, AP5S1, APBA1, APBB3, APCDD1, APCDD1L, APLN, APLNR, APOA1, APOBR, APOL3, APOLD1, AQP1, AQP3, ARAP2, ARHGAP20, ARHGAP24, ARHGAP40, ARHGAP6, ARHGDIB, ARHGDIG, ARHGEF12, ARHGEF15, ARHGEF17, ARHGEF28, ARHGEF37, ARID3A, ARID3C, ARMCX4, ARRB1, ARSA, ARSD, ARSL, ASIC1, ATAD3C, ATCAY, ATF1, ATF3, ATG16L2, ATP10D, ATP11A, ATP12A, ATP1A3, ATP1B2, ATP2B4, ATP2C2, ATP6V0E2, ATP6V1B1, ATP6V1C2, ATXN1, AVIL, AVP, AVPR2, B3GALT1, B3GALT6, B3GNT8, B4GALNT1, B4GALNT3, B4GALT1, BACE1, BAIAP2, BAMBI, BARX2, BATF3, BBC3, BBS5, BBS9, BCL2L14, BCL6B, BCORL1, BDNF, BEAN1, BEND4, BEND7, BEX2, BGN, BHLHE41, BHMT, BICC1, BMP1, BMP3, BMP5, BMPR1B, BNC1, BNIP3, BOLA2B, BPIFB1, BRINP3, BST2, BTBD17, BTBD19, BTBD9, BTG2, BTNL8, C1QL2, C1QL3, C1QL4, C1QTNF1, C1RL, C3, C5, CA10, CA4, CABLES2, CACNA1C, CACNA1E, CACNA1S, CACNA2D2, CACNA2D4, CACNB3, CACNB4, CACNG7, CADM1, CADM4, CALB1, CALCA, CALCOCO1, CALCR, CALHM3, CALHM5, CALML6, CAMK1, CAMK1G, CAMK2A, CAMK2B, CAMK2D, CAMKV, CAMTA2, CAPN13, CAPN14, CAPN2, CAPN3, CAPN6, CAPSL, CARNS1, CASP8, CASQ1, CASZ1, CBLN1, CBLN2, CBLN3, CBLN4, CBR3, CCDC102A, CCDC13, CCDC141, CCDC142, CCDC146, CCDC15, CCDC154, CCDC169, CCDC170, CCDC172, CCDC178, CCDC33, CCDC57, CCDC68, CCDC73, CCDC85A, CCDC87, CCDC89, CCDC92, CCL22, CCL26, CCL28, CCN2, CCN3, CCN4, CCNB1IP1, CCNB3, CCR1, CCR10, CCR3, CCR7, CCR8, CCT4, CD163L1, CD164L2, CD19, CD200R1, CD274, CD300A, CD300LG, CD302, CD33, CD34, CD3D, CD3E, CD3G, CD52, CD6, CD7, CD70, CD82, CD8B, CD9, CD93, CDAN1, CDC42BPG, CDC42EP1, CDCA7, CDH10, CDH11, CDH15, CDH17, CDH20, CDH24, CDH26, CDH6, CDK10, CDK14, CDK7, CDKN2B, CDKN2C, CDNF, CDX1, CDX2, CEACAM21, CEACAM6, CEACAM7, CEBPA, CEBPD, CEBPZ, CELSR1, CEND1, CEP112, CEP170B, CER1, CERCAM, CERKL, CES1, CES3, CES4A, CETP, CFAP184, CFHR1, CFHR3, CFI, CGB7, CHAT, CHD3, CHEK2, CHGA, CHL1, CHP2, CHPF2, CHRD, CHRDL2, CHRNA4, CHRND, CHRNE, CHRNG, CHST1, CHST15, CHST8, CILP, CILP2, CIMAP3, CIMIP2B, CKM, CKMT2, CKS1B, CKS2, CLC, CLCF1, CLCNKB, CLDN11, CLDN23, CLDND2, CLEC11A, CLEC16A, CLEC18A, CLEC18B, CLEC1A, CLEC4G, CLGN, CLIC2, CLIC5, CLIC6, CLIP3, CLIP4, CLMP, CLRN1, CLSTN2, CLSTN3, CLUL1, CMBL, CMKLR2, CMTM1, CMTM5, CNKSR3, CNMD, CNNM4, CNRIP1, CNTN3, CNTN4, CNTN5, CNTNAP1, CNTNAP3B, COL11A1, COL14A1, COL19A1, COL22A1, COL24A1, COL2A1, COL3A1, COL4A2, COL4A3, COL4A5, COL5A1, COL5A2, COL5A3, COL6A3, COL6A6, COL9A2, COL9A3, COLEC12, COLGALT2, COLQ, COMMD3, COPZ2, COQ3, CORIN, COX4I2, COX6B2, COX7B, COXFA4L2, CPE, CPEB1, CPED1, CPLX2, CPLX3, CPM, CPNE5, CPNE9, CPO, CPQ, CPT1A, CPXM1, CR1L, CRABP1, CRACDL, CRAT, CREB3L1, CREB3L3, CREB5, CREG2, CRIPTO, CRISP3, CRPPA, CRTAC1, CRTC3, CRYBA4, CRYBB1, CRYBB2, CRYBG2, CRYGD, CRYL1, CSDC2, CSF1R, CSF2RB, CSF3R, CSMD1, CSPG4, CSRP1, CST1, CST2, CST5, CTF1, CTIF, CTNNA3, CTNND2, CTSB, CTSK, CTSZ, CUBN, CUEDC1, CUL7, CUL9, CUX2, CUZD1, CX3CL1, CXCL1, CXCL14, CXCL6, CYB561D1, CYP1A1, CYP24A1, CYP26B1, CYP27A1, CYP2A13, CYP2B6, CYP2S1, CYP2U1, CYP46A1, CYP4V2, CYP7B1, CYS1, CYTH1, CYTH4, DAAM2, DAB2, DAB2IP, DACH1, DAPP1, DAZL, DCDC2, DCDC2C, DCHS1, DCLK1, DCLK2, DCLK3, DCUN1D5, DDHD2, DDIT4, DDN, DDR2, DDX25, DDX43, DENND2A, DENND2B, DENND6B, DEPTOR, DGKB, DGKQ, DHH, DIAPH2, DIRAS1, DISC1, DLC1, DLEU7, DLG2, DLK1, DLL4, DLX3, DLX4, DMGDH, DMPK, DMRT1, DMWD, DMXL2, DNAH1, DNAH10, DNAH11, DNAH17, DNAH6, DNAJA2, DNAJB6, DNAJC22, DNAJC6, DNASE1L2, DNMT3B, DNMT3L, DOC2A, DOC2B, DOCK8, DOK2, DOK6, DOK7, DOP1B, DPPA2, DPPA3, DPPA4, DPPA5, DPYD, DPYSL3, DQX1, DRD3, DRD5, DSC3, DSCAM, DSP, DTWD1, DUSP15, DUSP18, DUSP26, DYDC2, DYNLT5, EBF4, EBI3, EBPL, ECE1, ECEL1, ECM1, EDAR, EDIL3, EDNRB, EEF1E1, EFCAB10, EFEMP2, EFHC2, EFHD1, EFNB2, EFR3B, EFS, EGFLAM, EGFR, EGR1, EGR3, EHBP1L1, EIF4A2, ELAPOR1, ELAVL2, ELAVL3, ELOVL3, EME2, EMG1, EMID1, EMILIN1, EMILIN3, EML5, EML6, EMX1, ENDOD1, ENO4, ENOX1, ENPEP, ENPP3, ENPP6, ENTPD3, ENTPD4, ENTPD8, EOMES, EPAS1, EPB41L4A, EPHB3, EPHX3, EPN3, EPS8, EPSTI1, ERAS, ERBB4, ERFE, ERG, ERICH2, ERRFI1, ERV3-1, ERVV-2, ESAM, ESRRB, EVA1C, EVC, EVX1, EXOC3L1, EXTL1, EYA1, F10, F11, F2RL2, F5, FABP5, FABP6, FADS6, FAM107A, FAM110C, FAM124A, FAM124B, FAM131B, FAM133A, FAM13C, FAM151A, FAM161B, FAM162A, FAM162B, FAM167A, FAM178B, FAM186B, FAM20A, FAM216A, FAM222A, FAM228B, FAM50B, FAM78B, FAM89B, FAM9C, FAR2, FAT2, FBLL1, FBLN5, FBLN7, FBN1, FBN2, FBRS, FBXL14, FBXL16, FBXL22, FBXO32, FBXO4, FBXO6, FCER1G, FES, FGB, FGD5, FGF10, FGF13, FGF16, FGF18, FGF19, FGF2, FGF23, FGF4, FGFBP2, FGFBP3, FGL2, FGR, FHOD3, FIBIN, FILIP1L, FITM2, FKBP9, FLNC, FLRT1, FLRT3, FMN2, FMNL1, FMO5, FMOD, FMR1, FNDC1, FNDC5, FNDC7, FOLR1, FOSL2, FOXA2, FOXB2, FOXC1, FOXD3, FOXD4, FOXK1, FOXO1, FOXO4, FOXP2, FOXP4, FOXS1, FPGT-TNNI3K, FPR2, FREM3, FRK, FRMD4B, FRMPD1, FRRS1L, FRS3, FRY, FRZB, FSCN2, FUCA1, FURIN, FXR2, FXYD1, FXYD6, FZD1, FZD10, FZD7, GABRA1, GABRA2, GABRA3, GABRA5, GABRB3, GABRG3, GABRP, GAD1, GAD2, GADL1, GAL, GALNT10, GALNT16, GALNT3, GALNT5, GALR1, GALT, GAP43, GAPDHS, GARIN1B, GART, GAS2, GAS6, GATA2, GATA3, GATA5, GBP2, GBP4, GBX2, GCK, GCNT2, GDAP1L1, GDF3, GDF7, GDPD5, GFRA3, GGACT, GGT5, GHR, GIMAP5, GIMAP6, GIPR, GJA1, GJB2, GJB3, GJB4, GJD2, GJD3, GK, GLB1L, GLI1, GLIPR1, GLIPR1L1, GLIPR1L2, GLIS3, GLRB, GLS2, GLT6D1, GMFG, GMPR, GNA14, GNG10, GNG12, GNG13, GNG3, GNG4, GNG7, GNRH2, GOLGA8J, GOLGA8M, GOLGA8N, GOLGA8O, GOLGA8R, GPBAR1, GPC1, GPC3, GPC5, GPCPD1, GPD1, GPER1, GPHA2, GPM6A, GPM6B, GPR135, GPR153, GPR160, GPR17, GPR176, GPR26, GPR35, GPR37L1, GPR39, GPR4, GPR61, GPR78, GPR87, GPRASP1, GPX3, GRAMD4, GRAP, GREB1L, GRHL3, GRIA1, GRIA4, GRIK1, GRIK2, GRIN2B, GRIN2D, GRK4, GRK5, GRM3, GRM5, GRP, GSG1, GSTA1, GSTA2, GSTM5, GUCA1A, GUCY1A1, GUCY2C, GUCY2F, GULP1, GXYLT1, GYS1, H1-0, H1-1, H1-3, H1-4, H1-5, H2AC14, H2AC16, H2AC20, H2AC21, H2AC25, H2AC6, H2BC13, H2BC7, H2BC9, H3C11, H3C12, H4C11, H4C3, H4C6, H4C9, H6PD, HAAO, HAGHL, HAP1, HAPLN1, HAS1, HAUS7, HBEGF, HBP1, HCN1, HDAC6, HDAC9, HEATR4, HECTD4, HECW2, HEG1, HELZ2, HEPHL1, HES2, HES4, HES7, HESX1, HEXIM1, HEY2, HEYL, HGSNAT, HHAT, HHEX, HHIPL2, HHLA1, HID1, HIPK2, HIVEP3, HK1, HLA-DQB1, HLA-DRB5, HLCS, HMCN1, HMGCLL1, HMMR, HMX2, HNF4G, HOPX, HOXA1, HOXB2, HPN, HPRT1, HRH1, HRH3, HS3ST1, HS3ST2, HS3ST5, HSBP1L1, HSF2BP, HSPA12B, HSPD1, HSPG2, HTR1D, HTR2C, HYAL3, ICAM3, ICAM4, ID4, IDH1, IDI1, IDO1, IDS, IDUA, IER5L, IFFO1, IFI27, IFI6, IFIT2, IFITM1, IGDCC4, IGF2, IGFN1, IGIP, IGSF11, IGSF21, IL10RA, IL11, IL11RA, IL13RA1, IL17D, IL17RC, IL18, IL18R1, IL1A, IL1R1, IL1R2, IL1RAP, IL1RAPL2, IL20RA, IL21R, IL22RA1, IL23A, IL23R, IL6R, IL6ST, ILDR2, INHBA, INHBC, INPP4B, INPPL1, INSYN2A, INTS13, IPMK, IQCN, IQGAP2, IRAG1, IRS4, ISG20, ISL1, ISLR, ITGA11, ITGA3, ITGA5, ITGA8, ITGAX, ITGB2, ITGB3, ITGB4, ITGB7, ITIH4, ITPKA, ITPKB, ITPR1, ITPRID1, ITPRID2, ITPRIPL2, IZUMO2, IZUMO4, JARID2, JAZF1, JOSD2, JPH2, JPH4, JUP, KALRN, KANK4, KAT2B, KAT7, KAZALD1, KBTBD11, KCNA1, KCNA2, KCNA4, KCNAB1, KCNAB3, KCNC1, KCNC3, KCNE1, KCNH4, KCNH7, KCNJ1, KCNJ14, KCNJ5, KCNJ6, KCNK12, KCNK2, KCNMA1, KCNN2, KCNN3, KCNN4, KCNQ5, KCNS3, KCTD13, KCTD19, KDM6B, KDR, KIAA0408, KIAA0513, KIAA1549L, KIAA1671, KIF13B, KIF17, KIF3A, KIF5A, KIF7, KIFAP3, KIFC3, KIRREL1, KLC3, KLF2, KLF5, KLF9, KLHDC1, KLHL22, KLHL24, KLHL27, KLHL29, KLHL31, KLHL32, KLHL4, KLHL6, KLK10, KLK11, KLK13, KLK6, KLKB1, KLLN, KMT2D, KRABD3, KREMEN1, KREMEN2, KRT80, KYNU, L1CAM, L3MBTL4, LAMA2, LAMA4, LAMA5, LAMB3, LAMC2, LAMP3, LAPTM5, LAT2, LBX2, LCN10, LCN2, LCTL, LDB2, LDHA, LDLRAD2, LDLRAD4, LEF1, LEFTY2, LEKR1, LEUTX, LGALS1, LGALS12, LGALS14, LGALS3, LHFPL3, LHX6, LHX8, LIAS, LIFR, LIMCH1, LIPH, LIX1, LIX1L, LMF1, LMF2, LMO3, LMOD3, LMX1B, LONRF2, LONRF3, LOXHD1, LOXL1, LOXL4, LPAR3, LPAR5, LPIN3, LPL, LRAT, LRFN2, LRG1, LRGUK, LRP12, LRP1B, LRP2BP, LRRC15, LRRC17, LRRC24, LRRC34, LRRC37A3, LRRC3B, LRRC4, LRRC41, LRRC4C, LRRC8C, LRRK2, LRRN2, LRRN4, LRRTM1, LRRTM4, LRTM3, LSMEM2, LSP1, LTB4R, LTB4R2, LTBP3, LTBR, LTK, LUM, LUZP2, LYPD5, LYPLA1, LYST, LYZ, MACROD2, MAD2L2, MAG, MAGEB1, MAGEB17, MAGEB2, MAGEL2, MAGI2, MAMLD1, MAN2A2, MAN2B2, MAOB, MAP1A, MAP1LC3A, MAP1LC3C, MAP2, MAP2K6, MAP7D2, MAPK4, MAPK8IP3, MAPKBP1, MARCHF11, MASP1, MAST1, MAST4, MAT2B, MATCAP2, MATK, MATN3, MAVS, MB, MBD6, MBNL2, MBNL3, MCOLN3, MCRIP2, MCTP2, MDGA1, MECOM, MEDAG, MEF2C, MEGF6, MEGF8, MEIG1, MEIOB, MEIS1, MEIS2, MELTF, MEOX2, MESP1, METTL24, METTL8, MGARP, MGAT4C, MGST1, MICAL2, MICALL2, MID1, MIDEAS, MIX23, MIXL1, MLF1, MLPH, MMP14, MMP19, MMP24, MMP9, MMRN1, MOB3A, MOB4, MOGAT3, MOXD1, MR1, MRAP2, MRC2, MRO, MROH1, MRPL11, MRPL13, MRS2, MS4A12, MSC, MSGN1, MSLN, MSR1, MSRB3, MST1, MST1R, MT1E, MT1F, MT1G, MT1H, MT1X, MTCL2, MTCL3, MTFP1, MTHFR, MTMR11, MTUS2, MUC15, MVP, MXD4, MXRA7, MXRA8, MYC, MYCT1, MYF6, MYH15, MYH2, MYH6, MYL11, MYL3, MYL4, MYL7, MYL9, MYLK4, MYO1D, MYO6, MYO7A, MYOF, MYOM2, MYOM3, MYORG, NAALAD2, NAALADL2, NAB2, NALCN, NANOG, NANOS1, NAP1L5, NAT16, NAV3, NBEAL1, NBPF1, NBPF10, NBPF11, NBPF14, NBPF15, NBPF20, NBPF9, NCAM1, NCAM2, NCKAP1L, NCMAP, NCOA6, NCR3LG1, NDP, NDST1, NDST3, NDUFAF7, NDUFS5, NECAB1, NECAB3, NEDD4, NEFM, NEK3, NETO1, NEXN, NFASC, NFATC2, NFE2, NFE2L3, NFIC, NFIX, NGB, NGF, NGFR, NID1, NID2, NIN, NKD1, NKX1-2, NKX2-5, NKX6-2, NLGN3, NLRP1, NLRP12, NLRP14, NLRP4, NME5, NMNAT2, NMRK2, NMUR2, NNAT, NOD2, NOL4, NOS3, NOTCH2, NOTCH2NLA, NOTUM, NOXA1, NPAS3, NPB, NPHP4, NPM1, NPM2, NPM3, NPPB, NPTX1, NPTXR, NPY1R, NPY2R, NPY4R, NPY5R, NRG1, NRG4, NRGN, NRIP2, NRN1, NRXN1, NRXN3, NT5E, NTF3, NTF4, NTN1, NTN3, NTRK1, NTRK2, NUAK2, NUDCD1, NUDT19, NUP35, NUTM2A, NUTM2B, NUTM2D, NXNL2, NXPH1, NYNRIN, OAF, OAS1, OAS2, OAS3, OBSCN, OC90, OGFRL1, OLFM3, OLFML1, OLFML2B, OLIG2, ONECUT1, OPCML, OPRD1, OPRK1, OR51E2, OR52A1, OR52N4, OSBPL7, OSMR, OTOF, OTOG, OTX1, OTX2, OVOL1, OXER1, P2RX3, P2RX5, P2RY1, P2RY6, P4HA3, PABPC5, PABPN1L, PAEP, PAG1, PAGE4, PAK1IP1, PAMR1, PAPPA2, PAQR5, PAQR6, PARD3B, PARD6A, PARP10, PARP3, PARVG, PAWR, PAX7, PAX9, PC, PCBP4, PCCA, PCDH17, PCDH9, PCDHA10, PCDHA5, PCDHB10, PCDHB11, PCDHB13, PCDHB16, PCDHB6, PCDHB8, PCDHGA1, PCDHGA2, PCDHGA3, PCDHGA5, PCDHGA7, PCDHGB2, PCDHGB6, PCDHGB7, PCDHGC3, PCDHGC4, PCDHGC5, PCED1A, PCGF5, PCNP, PCNX3, PCP4L1, PCSK1, PCSK6, PCYOX1L, PDCD1, PDCD2, PDE10A, PDE11A, PDE1B, PDE1C, PDE4B, PDE4C, PDGFC, PDGFRB, PDK1, PDK4, PDLIM1, PDLIM3, PDLIM4, PDLIM7, PDYN, PDZD4, PDZD7, PEAR1, PER2, PEX5L, PFKFB1, PFN4, PGAM2, PGF, PGK1, PGLYRP2, PGM5, PGR, PHACTR3, PHC1, PHC2, PHOSPHO1, PHYHIP, PI15, PI4KA, PIEZO1, PIF1, PIGQ, PIGR, PIGZ, PIK3R1, PIK3R3, PIP5K1C, PIPOX, PITPNM2, PITX2, PIWIL1, PIWIL3, PKD1L1, PKD1L2, PKIB, PKLR, PKNOX2, PLA2G2A, PLA2G4B, PLA2G4C, PLA2G4D, PLA2G4F, PLA2G5, PLA2R1, PLAAT3, PLAAT4, PLAAT5, PLAC1, PLAC9, PLAGL1, PLCD4, PLCE1, PLCL1, PLD1, PLD4, PLEKHA2, PLEKHA4, PLEKHB1, PLEKHG1, PLEKHG2, PLEKHH1, PLEKHN1, PLIN4, PLIN5, PLP1, PLVAP, PLXNA1, PLXNA2, PLXNA3, PLXNB2, PLXND1, PMAIP1, PMP22, PNMA8B, PNOC, PNPLA5, PODXL, POF1B, POLR3G, POM121L2, POMC, PON3, POPDC1, POPDC3, POSTN, POU3F1, POU3F2, POU3F4, POU4F1, POU6F2, PPARA, PPARG, PPBP, PPIC, PPL, PPP1R14C, PPP1R17, PPP1R3F, PPP1R9B, PPP2R2B, PRAM1, PRAME, PRAMEF1, PRAMEF14, PRAMEF2, PREX1, PRF1, PRICKLE1, PRICKLE4, PRKCA, PRKCE, PRKG2, PRKN, PROB1, PROC, PRODH, PROK2, PROKR2, PROS1, PROX1, PROX2, PRPH, PRPS2, PRR14, PRR19, PRRT3, PRSS1, PRSS33, PRSS35, PRTG, PSAPL1, PSD4, PSMA5, PTBP2, PTCHD1, PTGER1, PTGER2, PTGFRN, PTGS2, PTK2B, PTPN7, PTPRB, PTPRCAP, PTPRE, PTPRM, PTPRN, PTPRO, PTPRR, PURA, PWWP2A, PWWP3B, PXDC1, PXDN, PXDNL, PYDC1, PYGO1, PYY, QRICH2, R3HDML, RAB11FIP3, RAB17, RAB26, RAB33A, RAB39A, RAB3A, RAB42, RAB6C, RAB9B, RABGAP1L, RAC2, RAD21L1, RAET1G, RAI1, RALYL, RAPGEF4, RARRES1, RARRES2, RASD2, RASGEF1C, RASGRP2, RASL10A, RASL11B, RASSF5, RASSF6, RBM20, RBM24, RBM44, RBM46, RBP2, RBP5, RBPJ, RCAN1, RCAN2, RCSD1, RD3, RELL2, RELN, RELT, REP15, RESF1, RFPL3, RFPL4A, RFX4, RFX6, RGL1, RGS12, RGS2, RGS22, RGS4, RGS7BP, RHBG, RHEBL1, RHOBTB2, RHOH, RHOJ, RHOXF1, RIMBP2, RIMBP3, RIMBP3B, RIMKLA, RIN2, RIN3, RIPK4, RIPOR1, RIPPLY3, RIT2, RLBP1, RNASE1, RNASEL, RNF123, RNF125, RNF13, RNF138, RNF180, RNPEPL1, ROBO3, RORB, RPGRIP1, RPH3A, RPL17, RPL21, RPL22L1, RPL24, RPL27, RPL34, RPL39L, RPL9, RPS15A, RPS21, RPS29, RPS3A, RPS5, RPS7, RRAD, RRAS2, RRM2B, RSAD2, RSL24D1, RSPO2, RSPO3, RSPO4, RTL5, RTL9, RTN4RL1, RTP1, RUFY4, RUMY3, RUNDC3A, RUNX1, RUNX1T1, RUSC2, RXFP1, RXRG, S100A1, S100A14, S100A9, S1PR1, S1PR5, SACK1C, SAMD14, SAMD15, SAMD4A, SAMD5, SAMD9, SAMSN1, SARM1, SCEL, SCGB3A2, SCIN, SCN11A, SCN2A, SCN3A, SCN3B, SCN4B, SCN7A, SCNN1B, SCNN1D, SCNN1G, SCRG1, SCRT2, SCUBE3, SDHD, SDK1, SDK2, SDR16C5, SDSL, SEC14L2, SEC14L5, SELENBP1, SELL, SELPLG, SEMA3C, SEMA3E, SEMA3G, SEMA4A, SEMA4F, SEMA6C, SEMG1, SEPHS1, SERPINA11, SERPINA3, SERPINA5, SERPINB4, SERPINB8, SERPINB9, SERPINE1, SERPINI1, SERTAD2, SETBP1, SETD1B, SETD7, SEZ6, SFRP1, SFXN3, SGCA, SGCD, SGCG, SGK1, SGK2, SGMS2, SGSH, SGSM2, SH2D3C, SH2D5, SH3PXD2A, SH3RF3, SH3TC1, SH3TC2, SHANK3, SHC2, SHC4, SHF, SHH, SHISA2, SHISA3, SHISA9, SIDT2, SIGLEC6, SIK2, SIL1, SIM1, SIM2, SINHCAF, SIPA1L2, SIRPA, SIX1, SIX2, SKIL, SLA2, SLC10A5, SLC12A1, SLC12A6, SLC13A5, SLC15A3, SLC16A13, SLC16A4, SLC17A9, SLC18A2, SLC1A3, SLC1A4, SLC22A17, SLC22A2, SLC23A3, SLC24A2, SLC25A34, SLC25A48, SLC28A2, SLC2A7, SLC30A2, SLC30A4, SLC34A2, SLC35F6, SLC35G2, SLC36A1, SLC38A10, SLC38A5, SLC39A10, SLC39A14, SLC39A2, SLC40A1, SLC41A2, SLC46A3, SLC49A3, SLC52A1, SLC5A5, SLC5A7, SLC5A9, SLC66A2, SLC6A13, SLC6A15, SLC6A17, SLC6A7, SLC7A14, SLC8A2, SLC8A3, SLC9A1, SLC9A9, SLC9B1, SLC9B2, SLFN5, SLIRP, SLIT2, SLIT3, SLITRK1, SLITRK3, SLITRK6, SLPI, SMARCD3, SMIM17, SMIM43, SMOC1, SMOC2, SMPD1, SMPD3, SMPX, SMTN, SMTNL1, SMYD2, SNAI2, SNAI3, SNAP25, SNAP91, SNRPG, SNTB1, SNTG1, SNX29, SOAT1, SOHLH2, SORBS2, SORCS1, SORCS2, SOWAHA, SOWAHB, SOX10, SOX18, SOX3, SOX6, SP100, SP140L, SP5, SP6, SPA17, SPARCL1, SPATA16, SPATA31A6, SPATS2L, SPDYC, SPEF2, SPHK1, SPIB, SPINK2, SPMAP2L, SPN, SPOCD1, SPOCK1, SPOCK2, SPON2, SPRED3, SPTA1, SPTB, SPTBN5, SPTLC3, SPTSSB, SRCIN1, SRI, SRL, SRR, SRSF12, SRY, SSC5D, SSTR3, ST14, ST6GALNAC2, ST8SIA3, ST8SIA4, STAB2, STAC, STAC2, STAT4, STC1, STC2, STEAP4, STING1, STMN2, STOM, STRA6, STX11, STYXL2, SUFU, SULF1, SULF2, SULT1A1, SULT1A2, SULT1C2, SULT1C4, SUN2, SUSD2, SVEP1, SVIL, SYBU, SYCP2, SYNDIG1L, SYNE1, SYNE3, SYNGR3, SYNJ1, SYNJ2, SYNM, SYNPO, SYP, SYT2, SYT4, SYT5, SYT6, SYT9, SYTL4, SZT2, TAC3, TAC4, TACC1, TACR1, TACSTD2, TAFA2, TAL2, TAMALIN, TANC1, TANC2, TAPBPL, TARS1, TAS1R3, TAT, TBC1D10C, TBC1D3, TBC1D9, TBX1, TBX15, TBX18, TBX21, TBX3, TBXT, TCEA3, TCF24, TCIRG1, TCL1B, TDRD7, TECPR1, TEK, TENM4, TENT5B, TERF1, TESPA1, TET2, TEX22, TF, TFCP2L1, TFPI, TFRC, TGFB1, TGFB1I1, TGFB2, TGFBI, TGM2, TGM7, THBS2, THBS3, THBS4, THEM6, THNSL2, THPO, THSD1, THSD4, THSD7A, TICAM1, TIE1, TIFA, TIGD7, TIMP2, TIMP3, TIPE3, TLCD3B, TLL1, TLR1, TLR4, TLR6, TLR9, TM4SF18, TM6SF2, TM7SF2, TMC1, TMC3, TMC7, TMC8, TMCC2, TMEM100, TMEM106A, TMEM119, TMEM132A, TMEM132C, TMEM145, TMEM150C, TMEM151A, TMEM151B, TMEM169, TMEM175, TMEM184A, TMEM204, TMEM215, TMEM217, TMEM255A, TMEM26, TMEM47, TMEM64, TMEM65, TMEM71, TMEM86A, TMEM88, TMPRSS5, TMT1A, TNFRSF13C, TNFRSF18, TNFRSF19, TNFRSF8, TNFSF11, TNFSF13, TNK2, TNMD, TNNC1, TNNC2, TNNI1, TNNI3, TNNT3, TNRC18, TNS1, TOM1L2, TOMM20L, TP53I11, TP53INP2, TPH1, TPPP3, TRADD, TRAM2, TRAPPC9, TRARG1, TRDN, TREM1, TREML1, TRH, TRHDE, TRIAP1, TRIM17, TRIM22, TRIM29, TRIM41, TRIM66, TRIM7, TRIM8, TRIML2, TRIO, TRIQK, TRMT10C, TRMT9B, TRPC4, TRPM2, TRPM5, TRPV1, TRPV2, TRPV4, TRPV6, TSHZ1, TSHZ2, TSPAN1, TSPAN10, TSPAN15, TSPAN7, TSPAN9, TSPYL5, TST, TTBK1, TTC12, TTC13, TTC23L, TTC24, TTC28, TTC3, TTC39C, TTLL10, TTLL3, TTN, TUBA3E, TUBA4A, TULP4, TXLNB, TYW1B, UAP1L1, UBE2D4, UCMA, UCN2, UCP1, UGP2, UGT3A1, ULBP1, ULBP2, ULBP3, ULK2, UNC13A, UNC45B, UNC5C, UPK1B, USH1C, USO1, USP40, USP44, UTF1, VAMP5, VASH1, VASH2, VAX1, VAX2, VCAM1, VDR, VENTX, VGLL2, VIM, VLDLR, VMAC, VNN2, VPS9D1, VSIG2, VSNL1, VSTM2A, VSTM4, VSX2, VWA1, VWA3A, VWA5B1, VWA5B2, VWC2, VWDE, WDR31, WDR49, WDTC1, WFDC1, WIF1, WIPF1, WLS, WNK4, WNT10B, WNT11, WNT16, WNT3, WNT3A, WNT5A, WNT5B, WNT7A, WNT8A, WNT8B, WNT9A, WNT9B, WTIP, XCR1, XG, XPA, XPNPEP2, YAF2, YPEL2, ZAP70, ZAR1, ZAR1L, ZBTB10, ZBTB42, ZC3H12B, ZC3H12C, ZCCHC12, ZCCHC24, ZDHHC1, ZDHHC19, ZDHHC22, ZEB1, ZEB2, ZFHX2, ZFHX4, ZFP42, ZFPM2, ZHX3, ZIC2, ZIC5, ZMAT4, ZNF138, ZNF276, ZNF277, ZNF398, ZNF428, ZNF433, ZNF436, ZNF467, ZNF471, ZNF483, ZNF497, ZNF502, ZNF516, ZNF518B, ZNF525, ZNF540, ZNF578, ZNF641, ZNF648, ZNF649, ZNF664, ZNF682, ZNF70, ZNF703, ZNF704, ZNF705A, ZNF717, ZNF770, ZNF774, ZNF813, ZNF831, ZNF843, ZNF860, ZNF862, ZNF891, ZNF90, ZPLD1, ZSWIM6
Column: NIHMS1834785-supplement-6.xlsx-DSvsDS48hr-EnsemblID
Caption: protein-level analyses in Figure 4, using four replicates per condition (Figures 5 and S3; **Table S5**)

Paper: PMC9465809 (part 1 of 5)
